Paper: PMC12365133
Gene lists read by software from the paper's tables and supplementary files (Rummagene). Names were converted to human gene symbols, whatever the organism studied; row order is not kept.

Column: 41598_2025_16067_MOESM4_ESM.pdf-1-Unnamed_0
Genes (8): IL10RB, KDR, KIR2DL1, LGALS9, NECTIN2, TGFBR1, TIGIT, VTCN1

Column: 41598_2025_16067_MOESM4_ESM.pdf-3-CXCL6
Genes (32): CCL11, CCL13, CCL14, CCL15, CCL17, CCL18, CCL19, CCL2, CCL20, CCL21, CCL23, CCL24, CCL25, CCL26, CCL27, CCL28, CCL3, CCL4, CCL5, CCL7, CCL8, CX3CL1, CXCL1, CXCL10, CXCL11, CXCL12, CXCL13, CXCL16, CXCL17, CXCL2, CXCL3, CXCL5
